Gene lists read by software from the paper's tables and supplementary files (Rummagene). Names were converted to human gene symbols, whatever the organism studied; row order is not kept.

Genes (28): OSM, MAPK8IP3, IL6R, CDKN2B, TGFB1, DUSP3, AMHR2, NFATC2, RXRA, GADD45A, NCOR2, SMAD3, DUSP4, DVL2, DVL1, DUSP7, CREBBP, FZD8, RAC1, VANGL2, SMAD7, IKBKG, NOTCH1, IL4R, CSNK2B, CACNA2D2, DTX4, GNG5
Column: 12864_2022_Article_8501.nxml--Gene_Symbol
Caption: We identified 28 hair growth-associated genes with altered expression (Table **1**)  Hair growth-associated gene listCACNA2D2DUSP3DUSP4DUSP7GADD45AMAPK8IP3IKBKGDTX4NCOR2NOTCH1DVL1DVL2CREBBPGNG5IL4RIL6ROSMRXRAAMHR2CDKN2BSMAD3SMAD7TGFB1CSNK2BFZD8NFATC2VANGL2RAC1

Genes (16): FZD8, TGFB1, NCOR2, NOTCH1, SMAD7, DVL2, OSM, SMAD3, RXRA, IL6R, VANGL2, CSNK2B, CREBBP, DTX4, IL4R, DVL1
Column: 12864_2022_8501_MOESM5_ESM.xlsx-Sheet1-Table_S5_The_score_of_16_genes_calculated_by_topological_analysis_methods
Caption: enriched in 13 clusters, including the Notch signaling pathway (CL:18,099), the TGF-β signaling pathway (CL:17,**5**)  Additional file 5: Table S5

Genes (456): CAMKK2, SNAPC4, CMC1, RPS27, EPN2, SEMA6B, SCRIB, FA2H, ATP5MC2, DUSP3, COL8A2, NACA, PROKR2, HCFC1, MIDEAS, IFITM5, NR2E1, OPA3, MTSS2, TMEM132A, ISCA2, AIMP2, PPP1R16B, IL6R, ATP8B2, LZTS3, PPP1R3F, LENG8, OXA1L, GOT1, RFFL, ASNS, TCEAL8, CCT5, NPRL3, CDKN2D, MFSD6L, FABP5, TCEA3, WDR70, TMEM225B, NCOR2, SEMA4D, CUTA, TNRC18, TLE2, DYNLT2, ECHS1, NPTXR, RPS24, SLC6A6, TULP4, RHOB, WIPF2, MSRA, CDK5R1, ADAMTS10, ACSBG2, RPL34, DVL2, CRAMP1, INSRR, ATP6V1E1, RSL1D1, FRS3, HDAC4, SLC9A8, CILP2, UCHL1, GSTK1, CFAP20DC, CAPN15, SKI, RADIL, MMP25, ADAM19, PHF19, BLOC1S4, P2RY2, RPL24, POLR1H, ATXN1L, FAM168A, ADCY7, AMHR2, LONRF3, RREB1, INPP5E, TMEM170B, CCDC142, CELSR1, ARID3B, ANKRD11, QSOX2, ANKS1A, SPEN, CRTC1, TET3, MINK1, DUSP7, SLC45A4, RASL11B, KATNIP, BICD2, RPL27A, KSR1, FTH1, HELZ2, SLCO4A1, RERE, DENND4B, SNIP1, TFE3, MNT, RAP1GAP2, ULK1, RGS19, HINT3, CACNA2D2, RUNX2, TUBB6, GSTO1, SNRPB2, APOC1, CUEDC1, LTBP2, SH2B3, TEAD2, PIP5K1C, FUT4, TSLIG3C, RETSAT, KLHL21, SESN2, AIF1, RPLP0, FCRL4, RPS25, ZBTB34, HGS, WDR27, JUNB, ALKBH3, RUFY1, RNASE6, BCL6, AMMECR1, CHDH, DTX3L, KREMEN1, TP53INP2, KCNA3, CCL5, SEC14L5, HDC, ZBTB46, KIRREL1, LYRM4, GIGYF1, ATP5PO, TSNARE1, DAGLA, CLIC5, PPM1F, IER2, NECTIN1, RPL22, HYAL3, SEMA3B, RPS3A, MXD1, LASP1, SMARCE1, IGLON5, GPX1, RAC1, PIK3R5, PAPLN, RPS26, IL4R, RPS15A, RAX2, ZNF687, RPS13, CREBBP, RACK1, LRRC42, KDM6B, RPS4X, GPR161, ADAMTS7, FBXO7, TOLLIP, ABTB2, GPR152, LDLRAD3, VDAC2, DUSP4, EIF3F, SPRED2, TMEM201, RPS12, KLRG2, LRIG1, ZBED4, S100A4, ZC3H4, TMEM119, RAB39A, OSM, NDUFA9, KMT5C, GADD45A, TYK2, CCDC17, KLHL18, ZNF32, MYBPC3, MBP, SMIM10L1, ARRDC2, EIF1, LSM2, SPATC1, PDCL, AGAP1, MAP3K9, RPL19, LRCH4, DHX34, FBXL14, CRACD, LRFN1, RIN1, DLG5, FLYWCH1, DVL1, REM2, COL11A2, SHISA7, ZCCHC14, SEMA4A, NLRC3, ARNT2, CD81, E2F2, C12orf57, ATG7, TMEM156, RPL23A, SPPL2B, SRGAP3, INPP4A, FCHSD1, KCNG2, IQSEC1, ARID3A, VANGL2, ITPRIP, RTL5, HECA, PLIN5, CORO6, ZMAT3, PEX14, NDUFAF3, LRRC28, AKAP17A, TNS3, ATP11A, ISYNA1, MRPL21, CSPG5, MMACHC, MON1B, TMEM182, SUPT3H, SPATA32, KIF11, ETV3, SCAMP4, ABCD1, PAG1, KCTD6, RPL6, PROSER2, ARL10, BACE2, RPLP2, MAGED2, MGST1, HIGD1B, NOTCH1, SETD1B, TUBA1B, VWA2, HIVEP3, LRP8, RUNDC1, SBNO2, CES2, TMEM40, PLAAT4, KLK5, MRPL58, SEMA7A, CABLES2, SOCS3, YBX3, KDM4B, CTSC, SLC12A9, FAM53B, FAM117A, ASB13, LAPTM4B, TREX1, GIPC3, HLA-DMA, MTA3, KIF21B, SH3RF1, LRRC75A, S100A11, C1RL, CBX7, CEP170B, USP20, CDKN2B, ICA1, SMAD7, GNG5, GORASP1, SEMA6C, IKBKG, PARM1, SF3B4, ZBTB37, TEDC1, SFMBT2, SMAD3, MRTO4, RPL12, RTN4RL1, MDGA1, PSMA4, GPSM1, SH2B1, TBKBP1, TRPM2, KDELR1, TPPP, ABCA7, PLAC8, RPS29, MLLT6, CD52, EMD, TAFA3, TGFB1, GALNT10, HSD11B1L, BICRA, CACNA1A, CD300A, RPL29, ZDHHC8, CD48, ITPRIPL2, CSF2RB, H6PD, FRMD8, NFATC2, GOLM1, YDJC, SS18L1, DNAJC5, LRRK1, S100A10, PITPNM3, UXT, DDX24, ATP5MC3, SIPA1L3, ZFYVE28, NEK2, MAST3, SYNPO, TUBGCP6, ALG8, FOSL2, POLR3C, BAIAP3, PNO1, RNF224, ZSWIM4, PRELID2, ZMYND15, USP36, FARSB, LCOR, RBM33, DTX4, SCUBE2, PMEPA1, TP73, AADAT, USH1G, P2RY10, TRPM6, RPS20, SLC12A7, TSPOAP1, MCAM, CFAP410, NAIF1, NRBP2, UVSSA, BPIFC, XIRP1, RXRA, ECE1, MYO9B, MAPK8IP3, CCM2L, GFOD1, EME2, ADGRA2, CCDC97, ULK3, SSR3, CSNK2B, DBI, GSE1, CDA, GABPB2, RAB3D, DENND3, IL24, STK35, RPL17, PURA, SOCS7, ZSWIM9, IFI30, PSD4, SAXO4, SIRT6, CRISPLD2, TRIM35, HCN3, ATP5F1B, ATF7, PPA2, LY86, XRCC3
Column: 12864_2022_8501_MOESM3_ESM.xlsx-Sheet1-Unnamed_1
Caption: 211 down-regulated DEGs in the alopecia group compared to the normal group (Additional file **3**)  Additional file 3: Table S3

Paper: PMC9004003
